Paper: PMC12133676
Source: Rummagene, which extracts columns of genes from supplementary tables. Genes are given as human symbols even where the study used another organism, and not in the table's order.

Column: 12672_2025_2775_MOESM2_ESM.xlsx-Table_S3-Unnamed_1
Genes (8): BDH2 HEATR3 LRP11 LZTR1 MANBA MPI RESF1 ZFP82
